Paper: PMC7926235 (part 3 of 3)
Gene lists read by software from the paper's tables and supplementary files (Rummagene). Names were converted to human gene symbols, whatever the organism studied; row order is not kept.

Column: EMBR-22-e49651-s004.xlsx-serum_starvation_EGF-GeneSymbol
Caption: fold differentially expressed between the two cell lines (see lists of genes in Dataset **EV2**)  Dataset EV2  Click here for additional data file
Genes (109): ABCA8 ACSM3 ADAMTS1 ADARB2 AFDN AIDA AKAP12 AKT3 ANXA9 APOC1 APOL1 ARL14 BCL6 CDCA7L CDH10 CLCNKA CLEC2B COL25A1 CR2 CT45A10 CT55 CXCL8 CYP24A1 DIS3L DOCK4 DUSP6 ELAPOR2 EPGN ERVV-2 FAM171A1 FAM76B FBN2 FOLR1 GADD45B GATA3 GBP2 HAS2 HCN2 HKDC1 HOXD10 HPD IGFBP3 IL6 INPP4B IRF2BP2 IRS2 ITGA1 ITGA2 ITGB6 LPL LUM MAB21L3 MAPK4 MDGA1 MUC16 MYOCD NEO1 NIPA1 NPPC NRP2 OLFML1 OLFML2A OSR2 PALLD PCDHB13 PCDHB16 PCDHB5 PFKFB4 PI3 PLEKHG4B PPEF1 PTK2B PTPRR PXDC1 RNF182 ROBO1 RPS6KA2 RTKN2 S100A10 SAGE1 SCIN SDC2 SESN3 SHISA3 SLC1A3 SLC7A11 SLPI SMAD3 SPINK13 SPRY1 STK33 SURF6 SVEP1 TAF7L TENM1 TENM3 TEX36 TGFBI TLE1 TMEM47 TNFRSF11B TPK1 TRIM31 UBASH3B UGCG UST ZNF713 ZNF738 ZXDB
